Gene lists read by software from the paper's tables and supplementary files (Rummagene). Names were converted to human gene symbols, whatever the organism studied; row order is not kept.

Genes (31): KDR, PCNA, IGF2, SOD2, CAT, BNIP3, IGF2R, FLT1, ACTB, TBP, VEGFA, TP53, ATF6, SOD1, NR3C1, IGF1R, PGF, IL6, HSD11B2, ERN1, ANGPT1, YWHAZ, ANGPT2, IL1B, BAX, IGF1, HSD11B1, CXCL8, BCL2, EIF2AK3, NOX4
Column: TJP-603-4867.nxml-Table_1-Gene

Paper: PMC12400796
